Paper: PMC12467099
Gene lists read by software from the paper's tables and supplementary files (Rummagene). Names were converted to human gene symbols, whatever the organism studied; row order is not kept.

Column: biology-14-01259.nxml-Table_4-Gene_Name
Genes (15): ADCY9 AKT2 EFCAB11 GABBR1 GOLGA3 HSD11B1 INS ITPR1 LAMP2 NOTCH1 PLCB4 SHC4 SIRT1 SOS2 YPEL1
